Paper: PMC7148424
Source: Rummagene, which extracts columns of genes from supplementary tables. Genes are given as human symbols even where the study used another organism, and not in the table's order.

Column: medscimonit-26-e921769.nxml--Gene_symbol
Caption: cluster result of DEGs between PAC and non-tumor controls was displayed in Figure 1. **Table 2**  Top 20 up- and down-regulated DEGs between pancreatic cancer and non-tumor controlsPNLIPRP1CPA2CLPSPNLIPRP2PLA2G1BPNLIPCPA1CTRCGP2CTRB2CPB1REG1BCUZD1CTRLERP27SERPINI2ALBSLC4A4NR5A2PDK4
Genes (20): SDR16C5, CEACAM6, MMP1, CCL20, GPX2, TMPRSS4, S100P, ANXA10, LAMC2, UBE2T, CLDN18, IFI27, NQO1, NMU, TSPAN1, KRT19, TFF1, DKK1, CEACAM5, SLC6A14

Column: medscimonit-26-e921769.nxml--Gene_symbol_1
Genes (20): NR5A2, CUZD1, PDK4, CTRB2, SERPINI2, PNLIP, CLPS, CTRC, PLA2G1B, PNLIPRP2, ALB, GP2, CPA1, CPA2, CPB1, CTRL, REG1B, PNLIPRP1, ERP27, SLC4A4
